Paper: PMC8329211
Source: Rummagene, which extracts columns of genes from supplementary tables. Genes are given as human symbols even where the study used another organism, and not in the table's order.

Column: 41598_2021_95228_MOESM1_ESM.xlsx-Quantified_proteins_names_MSSta-Unnamed_3
Caption: Supplementary Information 1
Genes (9): HABP2, HEBP1, HTRA1, ILF2, LDLR, MMP7, PADI3, PTBP1, RALB

Column: 41598_2021_95228_MOESM1_ESM.xlsx-Quantified_proteins_names_MSSta-Unnamed_6
Caption: Supplementary Information 1
Genes (24): ANXA7, ASPG, ATP6AP2, C1QB, CADM4, CBR3, CSK, FCN3, FKBP4, HMGA1, ITPR2, JMJD7, LSM2, MUC19, MVP, NQO1, PPIF, PTPA, RAET1L, STK4, STX7, TSTD1, UFM1, VTA1

Column: 41598_2021_95228_MOESM1_ESM.xlsx-Quantified_proteins_names_MSSta-Unnamed_7
Caption: Supplementary Information 1
Genes (10): ARF5, CPNE1, FGR, H2AZ1, HADHA, HNRNPL, KRT7, LMAN1, RTN3, SKAP2

Column: 41598_2021_95228_MOESM1_ESM.xlsx-Protein_findings-MSstats-Database_content
Caption: Supplementary Information 1
Genes (63): A2M, ACO2, ADI1, AMY1A, APOA4, APOB, CA1, CA2, CCL28, CD109, CEACAM5, CHI3L1, CKMT1A, CNDP1, CPN2, CST1, CST6, DECR1, DNAH7, F12, F13B, FAHD1, FAM25A, FAT2, GNA14, GPX3, GSTM1, HBA1, HBB, HBD, HNRNPC, IL36G, ITLN1, KLK8, KRT19, LACRT, LMAN1, LY6D, LYPD5, MAPK1, MGP, NUCLEOLIN, OLFM4, PHPT1, PLG, PLXNB2, PODXL, PRB3, PRDX5, PRR27, RALA, RNASE1, SBSN, SCP2, SELENOP, SERPINA3, SERPINA6, SERPINB8, SERPING1, SLURP1, SLURP2, TMEM132A, VSIG10L
